Paper: PMC9647057
Gene lists read by software from the paper's tables and supplementary files (Rummagene). Names were converted to human gene symbols, whatever the organism studied; row order is not kept.

Column: DataSheet_1.xls-diffLab_negative-Unnamed_1
Caption: A and C vs. B had 507 common downregulated genes ( Figure 1D and **Table S1**)  Click here for additional data file
Genes (506): DHCR7, ECT2, AK2, AUNIP, CHEK1, SRSF10, TIMELESS, E2F2, E2F8, ST14, TGDS, GINS1, SLC25A10, FIRRM, CCDC43, CDC25C, CDCA8, HSPA14, TESMIN, RTKN2, ZGRF1, MYBL2, CENPN, HMGN1, DLGAP5, ESRP1, CARMIL1, PCLAF, NCAPD3, CENPH, IQGAP3, RAN, MYO19, PARPBP, ATAD5, CDC6, GMCL1, SHCBP1, CDCA7, PDIA3, TIMCC, RAE1, TROAP, MAPK13, DSCC1, NUCLEOLIN, OIP5, NEIL3, LIN9, SNRPA1, GRHL2, DIAPH3, TDG, MCCC2, CDCA2, SQLE, TOP2A, AURKB, ZDHHC23, CPSF3, NUSAP1, SLC25A22, SSRP1, CIP2A, NDC1, NCAPG, PLK4, STMN1, RAD51, HDGF, FOXM1, E2F1, ZWILCH, RNPEP, PTTG1, CCDC150, PSRC1, SKA1, EME1, GTSE1, HJURP, SRRT, FANCA, PTBP1, ILF2, CSE1L, BRI3BP, POLR1C, TRIM27, PIGW, TBC1D31, LRRC59, POLR2H, CENPF, MCM7, EPRS1, ENOPH1, POLE2, MELK, INTS7, DCAF13, ORC6, MKI67, CCNE2, REXO5, MAD2L1, PBK, CENPE, MIS18A, EIF2B5, PTBP3, SFPQ, MCM10, KIF18A, PAICS, NUDT15, PIGF, C6orf136, PROSER1, OTX1, DEPDC1B, KPNA2, SLC25A39, NCAPH, PSMA5, CENPL, MMS22L, LRRC8B, CCT6A, USP43, KIF24, KIF23, HROB, PALB2, STX3, MCM2, BRIX1, RFC3, TCF19, WDR62, ERCC6L, CEBPG, CDC45, SNX5, CENPO, CEP85, BIRC5, MCM3, NUP37, RCC1, MND1, PRIM1, CHEK2, RBL1, FASTKD3, EBP, HMBS, TPM3, MSH2, RTCA, DDIAS, DSN1, PPAT, NUP50, BRCA1, FANCI, ALG6, TFB2M, MTRF1, RMI1, ALG3, SUZ12, RACGAP1, POLQ, GTF2H3, AFTPH, GEN1, PKP3, TRIM59, PSAT1, HMMR, AVL9, EFTUD2, RDM1, FSAF1, SASS6, RUMY1, MAP7, ESRP2, AURKA, UCHL5, DBF4, EIF2S2, WDHD1, CDT1, CENPM, SLC29A2, PDCD6, CDC25A, FRK, HSPA5, GNL2, NOP2, MARVELD2, SMC4, MTBP, CENPU, ANLN, TRMU, CKAP2L, KIFC1, SNRPG, RAB5IF, IQANK1, MCM4, FNBP1L, BRIP1, HMGCR, UFM1, SRPRB, SMG7, TICRR, CHAF1A, CLCN2, DPH2, ESPL1, PPM1G, PPIF, IL17RB, PNKD, CD2AP, MARS2, DEPDC1, OARD1, PSMG3, CLSPN, ARHGAP11A, NAA40, POP1, XRCC2, SPC25, PLK1, NOL11, E2F7, MYO6, UBXN4, CKAP2, HSPD1, STIL, UTP18, CCT5, ASPM, IDH1, CHAF1B, KIF14, MAP3K21, DTL, HMGB3, EZH2, GINS3, VRK1, FAM111B, PRELID3B, KIF4A, COA7, ENTPD6, CSTF3, KNTC1, NFXL1, HDAC1, NASP, FBXO5, PASK, ECE2, TMEM62, CENPK, TRMT6, NSD2, HSPA9, LEO1, SRSF2, FAM91A1, SMC2, SEC23B, GINS2, CCDC138, KIF20B, MTFR2, EIF2AK1, DKC1, CBX3, FIGNL1, HOOK1, CCNA2, TMPO, EXO1, PRC1, MAPK6, TSEN54, MASTL, PNPT1, TEDC2, NKRF, SACK1H, UHRF1, KNL1, CKS2, C2orf15, GPN1, PCNA, CCNB2, RMI2, DTYMK, KIF2C, RPN2, LMNB1, BRCA2, SELENOI, CDC20, CDCA3, LRRC1, CCNB1, TMEM33, SNRPD1, ESCO2, ORC1, CCT8, ODR4, SGO2, CPOX, YRDC, PIMREG, GNL3, NEK2, TMX2, FEN1, SKA3, KIF20A, KDF1, AMMECR1, NIP7, TPX2, RAD51AP1, DDX55, NELFCD, PI4K2B, UBE2C, MTIF2, PATL1, WDR43, WDR3, CDCA5, ZNF367, LSG1, MRPL3, CNOT11, SGO1, GGCT, KIF18B, SLC25A17, CEP55, DDX21, CDKN3, HELLS, RFC5, CENPI, DARS2, BZW2, STRBP, LIG1, MYCBP, FASTKD4, TTK, TACC3, RAD54L, NCAPG2, AP1G2, G3BP1, HSPE1, POLR1B, TTLL4, CYCS, ACP1, CDC7, EFNA4, GMNN, RAD54B, SRPK1, RFWD3, COX19, KIF11, FANCD2, DENR, RCC2, VDAC1, FBXO45, INTS14, HNRNPF, ABHD17C, RUMY3, ZDHHC13, TAF1D, ZNF207, NUP58, NOL10, CCNF, CHTF18, RFC4, ASF1B, MCM8, SAPCD2, TRAIP, BUB1, SPDL1, KNSTRN, ZWINT, HSD17B7, TOP1, PYCR1, MTHFD2, NDC80, CDK1, CAMSAP3, CSTF2, CENPA, WDR75, DHX15, TFDP1, PRMT3, RARS1, PRR11, HASPIN, TRIP13, MTF2, RECQL4, POC1A, HSP90B1, HNRNPA2B1, SKP2, AP1M2, RBBP8, PSMD14, QTRT2, GPHRA, DCLRE1A, DONSON, TOMM34, ARHGAP11B, NSUN2, CKS1B, PRPF40A, BSPRY, BUB3, DNA2, UMPS, TOPBP1, TONSL, TTF2, KIF15, MRPS5, CIAPIN1, CNOT9, COASY, RNF6, KIF22, STARD7, RUMY2, SFXN1, BLM, SRSF1, ANKEF1, ARL6IP1, BUB1B, BORA, DNAJC2, NUF2, SPAG5, TK1, WDR12, MGME1, NUP85, RUMY4, RHPN1, NOP58, TMEM41B, TFRC, RRM2, MRPL47, UBE2T, ACTL6A, MRGBP, NCAPD2, SLC5A6, TARDBP, GTF3C2, ATAD2, UCK2, NME1, C1orf159, PKMYT1, TYMS, MZT1, AP1AR, SLC26A6, CDK5RAP3, FLVCR1

Column: DataSheet_2.xls-diffLab_positive-Unnamed_1
Caption: 1D and Table S1 , and 1,536 common upregulated genes ( Figure 1E and **Table S2**)  Click here for additional data file
Genes (1517): NFIC, RBFOX2, SDC3, PPM1F, APOD, DPYSL3, SMARCD3, KIF3C, PABPC5, TUSC3, PCDH9, TECPR2, PEAR1, MAP1B, CHRD, PABPC4L, C11orf96, ARHGEF25, SHISA9, EID1, FZD7, ITGA1, MEOX2, RNF112, ZFPM2, CLIC2, RASSF8, CC2D2A, RRAS, KLF9, MAP3K3, DUSP3, TEK, LDB3, NECAB1, PCDHGA9, ADAMTSL1, TSHZ2, PLPP1, DTNA, VPS35L, ACKR3, NRP2, TMEM43, GINM1, LRRC3B, LRRTM1, GPM6A, GREM2, WLS, CNTLN, MID2, LRRK2, MAP7D1, CBX6, FNDC5, SGTB, TBC1D19, STEAP4, HAND2, SH3BGRL, CEP68, SGCE, RIMS3, CPQ, DENND2A, MAP1A, FAM110D, SNED1, CLDN11, PDZD4, FRZB, CELF2, CRLF1, ATP2B4, ARL4D, CRIM1, GLI1, MAP9, UCHL1, ID4, CH25H, MGP, THBS4, ADAMTS8, EPHA3, MAPK8IP1, ADGRA2, GLIPR1, KCTD7, GHR, TCTN1, SNX29, FLNA, LOXL1, SASH1, MAP3K12, SCUBE2, SNX18, ITPR1, MTCL2, GLIS2, CHL1, VEGFD, DCLK1, CHRM2, ZNF582, IGIP, LTBP1, KCNE4, PRKD1, LGI2, SLC35F1, IL33, FAM43B, GRIN2A, CCIN, CYTH3, SV2B, CFD, ARHGAP31, TMEM88, GPER1, RGS5, SGCB, ADGRL2, DNAJC18, ISM1, CTSG, SEMA4C, NR2F2, ATP1B2, LAYN, F8, NKX3-2, SYPL2, PRICKLE1, ARHGAP24, BCHE, UBE2QL1, FGF13, CYP2U1, SLC5A7, SOX17, RASIP1, MEIS1, GALR1, RNLS, GYPC, TEAD1, CDH19, MAN1C1, DCHS1, DIPK2B, ASXL3, NR3C1, ARMCX1, DOK6, LRRC32, CACNA2D3, MRC2, DES, REM1, CYS1, PYGM, PTCH2, ABCA6, ARK2C, EPHA7, PRKAR2B, SLC22A17, CYB5R3, OMD, DAAM2, FHOD3, LEPR, PDE9A, ACTC1, CXCL12, TRAK2, PRPH2, TNC, CTSF, LPAR1, NUDT11, SCN7A, ANGPTL2, BHLHE22, OSTM1, LRRN4CL, PIP5K1C, FAM107A, SYT11, KCNJ8, RAB9B, NUDT10, GPR155, DAPK3, SLIT2, FAM181B, ZNF382, LMO1, TMEM47, LMO2, NBEA, GRIK3, NRXN3, DKK3, SNCA, KLHL29, LGI4, CDC42EP3, KLF8, ARHGEF15, ZNF626, ATP6V1G2, PLEKHO1, ZBTB16, EPN2, DIRAS3, PRSS23, IL3RA, TCEAL7, RBPMS, PNMA8A, ZYX, PPP2R2B, RAB23, WNT2B, MN1, HOXA4, FAXDC2, ADGRD1, MYLK, RELN, PKIG, GNG2, ATP8B2, FGF7, C22orf23, DUSP22, CTIF, HDAC5, HSPB8, HDX, GLIPR2, ITIH3, PCDH7, AXL, PCDHGB6, ZEB2, CNN1, RAB34, ACKR1, TRIM23, ZFP82, NXN, JAZF1, CCDC178, CNN3, NOVA2, LCN6, PGM5, COPZ2, RBFOX3, HACD1, PTPN21, ZNF568, NAP1L3, MEF2C, INSYN1, XKR4, NPAS3, VEGFB, CCSER2, SLC8A1, SHISA4, HCFC2, GADD45B, ASPA, ZNF385B, ABCC9, DGKG, KCND1, THSD7A, VIP, NRG2, TGFBR3, RBPMS2, PTGIS, CSRNP3, ASTN1, HECTD2, SHC2, PTPN5, TRAM1L1, ZSCAN23, WNK3, CLEC3B, PTPRM, PHYHD1, NRK, GPX3, FGF10, MMP16, RHOJ, ARMCX4, NHLRC4, SNX21, MRAS, PRMT2, GLI2, ZIK1, KCNT2, CAND2, WSCD2, EIF4E3, DMGDH, STON1-GTF2A1L, MOB3A, NT5C1A, PRELP, PCDHGB7, TXNIP, FHL1, NIPAL4, ST8SIA1, ZNF25, NFATC4, PLXDC2, STARD9, PPP2R5B, LAMA4, CX3CR1, CDH23, SMARCA2, FHL5, FAM124B, NEXMIF, ATP1A2, COL21A1, ARHGAP10, PRDM8, SERPINF1, KLHDC8B, FZD4, FBXL7, DMD, MMP23B, MFAP5, S100B, GASK1B, MFAP4, CTSO, THSD7B, TTC7B, SMIM10L2B, ADH1B, TNS2, DDR2, GLI3, MSN, MYL9, SCRG1, AOC3, ST6GALNAC5, SATB1, CHRNA3, SMOC2, GFPT2, IGFBP4, PRUNE2, TXLNB, MCAM, AQP1, CMA1, EBF3, BEND5, WWTR1, DLG4, SMAD9, PPM1M, TIMP2, KLF17, SH3PXD2B, AFF3, INMT, PPP1R1A, BEST1, FAIM2, SNTG2, ARSB, CAB39L, CRYAB, NPR2, CORO6, AFAP1, TTC28, PALLD, LDLRAD4, EBF1, ECM2, TMEM221, PCDHGC3, FXYD1, CD300LG, PRKN, POPDC2, CNTN2, PLN, TRO, PDLIM7, FIBIN, PLCXD3, PTGFR, VAMP2, SSC5D, RADIL, CHRDL2, ANGPTL7, SVEP1, PRTG, DPT, RAMP2, PCBP3, CALD1, PMP2, SH3PXD2A, MAB21L2, PDE4D, HAS1, EHD2, MMRN2, TIMP3, FAM180A, GLT8D2, RCAN2, LYVE1, RASGRF2, CNTNAP1, RILPL1, DNAJB4, PNMA1, ZNF829, GNAI2, ZDHHC15, PLXNA4, DYNC2H1, NEURL1B, ACACB, NOVA1, MOXD1, DHH, SCN3B, CLIP3, CNTN1, FAM20C, KCNN3, HSPG2, AHNAK, ANGPT1, PINK1, SORBS3, ZCCHC24, C7, GUCY1A1, RGS7BP, PCDHGA4, NOS1, NATD1, GNB4, OTUD7A, SLC2A4, NLGN3, GNG7, TMEM252, CADM2, MLNR, AP1M1, NRXN1, MEF2A, GXYLT2, CD302, BNC2, ZFP28, KCNA1, INKA2, EMP3, FGF14, BCL2, DIP2C, CYP7B1, FOXF1, RTL3, SLC18A3, NMUR1, CCDC3, MAOB, ZSCAN18, GLRB, PKD2, YPEL4, DSEL, TTLL7, LSAMP, DACT3, SMIM10, ACTN1, GNAI1, APOLD1, PKIA, ZNF471, IL17B, RNF11, SULT1C4, GOLGA8R, TSPYL4, CRTC3, EVC2, ADCY4, FNBP1, ADCY2, ZSCAN26, C3orf18, IRAG1, MAP6, WWC3, NXPH3, SYNM, VIM, TUBG2, PDZRN4, RASL12, LDB2, CRISPLD2, SLC9A9, TCP11L1, VCL, KCTD8, ADAM33, RCVRN, OGN, TBXA2R, DACT1, DCN, BDKRB1, COX7A1, AHNAK2, FILIP1, PHYHIP, MYH10, PINLYP, PCDHGA2, SETBP1, CBX7, PPP1R3F, FEZ1, PKNOX2, MPPED2, SALL2, CAMK1, STAT5B, MEDAG, ADPRH, ZKSCAN7, MACF1, ZNF570, AKAP12, NOD1, CAMK1D, CADM3, PEA15, CASQ2, UTRN, EFCC1, HSPA12B, SYNJ2BP-COX16, GALNT16, NR4A3, PCDHB5, WTIP, ZNF583, PLA2G4C, NR2F1, ITPKB, DOK5, ANXA6, HMCN1, C16orf86, MAPRE2, KANK2, DENND5A, CASQ1, KLHL4, KLF10, FBXO32, DRP2, MATN2, SYNC, ADRA1A, CLIC4, TSHZ3, ZNF660, SELENOM, GPR146, DLG2, C1QTNF4, TXNDC15, KCNK3, PHLDB2, SCN11A, AKAP6, SUSD5, POPDC1, FTO, CMYA5, SORCS1, JMY, FLRT2, GSTM5, CDON, NEGR1, ANKRD35, TMTC1, KLHL30, MMRN1, CILP, SEMA6C, ADGRB3, PTN, CHRDL1, GNAO1, FOXP2, RSPO1, EVC, CACNA2D1, GPBAR1, ASPN, ARHGEF17, ABCA8, LURAP1, SCN9A, HTR2A, SLITRK2, GREB1, NLGN1, CGNL1, KCTD10, FABP4, PDGFRA, MORN5, DYSF, CEP112, C3orf70, TGFB3, ADAM23, INA, CACNB2, ZNF853, FBLN2, DENND2B, LAMC1, TAGLN, AMOTL1, PARD6G, GAB1, SYNGAP1, ZFHX4, HMCN2, IGFBP6, COLEC12, ZNF835, DDIT4L, SPARCL1, LRRC4C, FAM117A, PEG3, GPC6, TMEM130, COL14A1, TMOD1, NAP1L5, DIXDC1, SHE, ADIPOQ, NGF, APBA1, KCNMB1, TACC1, PI16, KIAA0408, LDOC1, MAPK10, SSPN, CSDC2, MAF, P3H3, MAPK4, RTL5, ZNF423, THBD, PCDHGA11, FOXD3, WBP1L, PTGER1, KCNK2, ZNF569, PDLIM3, TTBK2, HIPK4, BMERB1, RAB12, PRX, TLE4, GPIHBP1, MYO9A, TRIM61, PMP22, RNF150, ARB2A, ZFP36L1, GGT5, OLFML1, TUBA1A, PIP4P2, GPR88, ITIH5, RIN3, HOOK3, IQSEC3, PCDHB7, HSPA2, CDO1, LTBP4, MSRB3, RXRG, DCLK2, GAS6, LGALS1, BEX4, RORB, PDE1B, CCDC136, TDRD10, PPP1R14A, FBN1, IGFBP5, DUSP1, ATXN1, ZNF135, RASD2, SYDE1, PBX3, DNAAF9, ADCY5, IHO1, CALHM2, NDN, LIMS2, DTX3, RASGRP2, PARVA, ANKS1B, SEMA3G, BCL6, PCP4L1, ITGB3, FGFR1, CCDC9B, DCDC2C, MPDZ, USHBP1, LIX1L, GRIA1, CCDC8, GREM1, WSCD1, PDLIM4, DPP6, GAS7, MICU3, PLPPR2, THSD1, PALM2AKAP2, ACTA2, LAMB2, TRIM9, MXRA7, ADCYAP1R1, TMEM204, RAI2, FILIP1L, PRICKLE2, JPH2, CITED2, HIC1, SSH1, PCDHB4, ZFYVE1, RBM24, NCS1, RUNX1T1, SH3BP5, SLIT3, PDE7B, STUM, ILK, HGF, ALPK3, MXRA8, SESN3, COL19A1, ASB5, S1PR3, ADRB3, PTPRS, NCAM1, KCNMA1, SYNGR1, EXTL1, CYSLTR1, CCDC92, CAP2, TMEM255A, C1QTNF7, FLNC, KLF12, EPHA5, S1PR1, TNS1, KCNS2, PARD3B, SYNE1, ANKRD65, DYNC1I1, KCTD12, LAMA2, GPR20, TPM2, RSPO3, PECAM1, EOGT, TIPE3, SNAP91, GAS1, ZNF333, KCND3, TMEM200B, KLF7, RANBP3L, SAMD11, C1RL, PALMD, MAGI2, TUB, OSBPL6, THBS1, IQSEC1, FKBP7, PENK, CNKSR2, KRT222, SCN4B, TDRP, CNGA3, DMPK, PGR, FIGN, CPEB1, PRDM6, MDFIC, CHODL, SCG2, PTGS1, TLN1, RAMP3, PHACTR1, GFRA2, PLPP7, GAP43, GRIK5, PREX2, CAV1, MEF2D, GDF10, GPRASP2, GFOD1, C16orf89, GSN, CNTNAP3B, PPP1R12B, GNG11, ZNF521, MAGEH1, OLFML3, THBS3, COLQ, BEX3, HOXB4, ZNF843, RBMS3, RNF217, FAT3, TIE1, JPH4, ZCCHC18, CCDC80, CORO2B, ARMC9, DST, FRMD6, PRND, ZBTB47, EDNRA, OLFM1, TOR1AIP1, RGL1, FRRS1L, FGF5, RGMA, BARX1, CHST3, PPP2R3A, GJC2, ELOVL4, RTL8C, INAFM1, C8orf88, CCDC69, JAKMIP2, CYP1B1, USP51, NACAD, ZEB1, RIPOR1, EFEMP2, GRID1, TMCC2, ACTN2, C1QTNF3, GJC1, STAC, PODN, CLIP4, GPR162, CRMP1, SORCS2, CCL14, PTCHD1, CMTM5, STON1, SOBP, CCDC89, PCDH19, LARP6, MYH11, RTL8B, LHFPL6, HEYL, C1orf216, TACR1, ATOH8, SSBP2, PDE1C, PTPN14, NALCN, KCNIP1, CPE, LRRC17, MFGE8, BMP3, SERTM1, PTGIR, ENOX1, MICAL2, STMN2, TRPC4, DPY19L2, HIPK3, EMILIN1, GPRASP1, MYOZ2, PTX3, PAMR1, A4GALT, ACTG2, TACR2, ABHD8, MRGPRF, EPM2A, AKT3, SCARA3, TPM1, TCEAL5, DIPK1A, YPEL1, SNRK, COL6A2, LPAR4, NLGN2, EMILIN3, SCHIP1, ZNF667, TNN, MAGEE1, OSR1, CFL2, MYCT1, CYBRD1, ADAMTS1, PURG, JAM2, RSPO2, CLEC14A, GFRA1, ESR1, SLC24A3, RCBTB2, APBB1, FGF2, PTH1R, MYOZ3, GABARAPL1, ZNF483, FGL2, NRIP2, PURA, TMEM132C, PRG4, CHST7, MYRIP, ST3GAL3, TMEM35A, CNR1, TRABD2B, FGF1, CAVIN2, EBF2, AARD, PDK4, MAGED2, ITGA7, TAL1, SHISA3, NAP1L2, DLC1, GALNT15, SLITRK3, ARMH4, RGS2, SCARA5, GLP2R, SMIM3, TMEM240, SCN2B, IGF1, ADD2, ADAMTS10, NRXN2, PJA2, HEG1, PCOLCE, FAM228B, PCDHGA3, WNT9B, SNRPN, SOX5, GRK4, COL25A1, HSPB3, FBLN1, JAM3, FRMD4A, ANKRD53, EDA2R, CHST10, PDE1A, C1QTNF2, TNXB, HLF, CA5B, STARD8, MAB21L1, FAM13C, KLHL5, C1R, ROR1, PHF21A, AGTR1, CD99L2, IL1R1, SELP, KCNA5, TMEM100, ISLR2, SKI, EFHD1, VSTM4, NUMBL, LGI1, SPON1, MAGEL2, RAB6B, A2M, NXPE3, ULK2, SERPING1, TECTA, BRSK1, RUSC2, CHIC1, GPR135, SEZ6L, COL4A2, COL15A1, PKD1, CSRP2, LRP1, CTF1, PIRT, RHOB, HSPB6, MKX, DZIP1, CHST15, TSPAN11, KIF7, NIBAN1, CRTAC1, SGCA, SCUBE1, LRCH2, TRIM55, FBXL5, IFFO1, SBSPON, CCN5, NOG, LONRF2, ARID5A, TSPAN2, PNRC1, SLITRK5, LRRN2, MAP7D3, SLC45A1, MEIS3, CYRIA, GALNT17, VXN, HMGCLL1, SORCS3, PLSCR4, FAM110B, ECRG4, STOM, ANGPTL1, SNAP25, PCDHGC5, CFH, CRTAP, NCAM2, TRPS1, HHIPL1, FYCO1, PLCL1, RIC3, RFTN2, FCER1A, VLDLR, TWIST2, CACNA1C, AVPR2, SV2A, RNF130, GUCY1B1, PNMA8B, EZH1, SCARF2, RGS22, TPO, ZNF677, RASSF2, TCEAL6, CRHBP, PLPP3, PHF1, RYR3, TUBB6, ARHGAP20, KIRREL3, BICC1, EID3, FBXL22, EML1, SV2C, BEND6, DNAJB5, PSD, COL6A1, IL6ST, S1PR2, F13A1, CPED1, SORBS1, KERA, RHOQ, RNF180, BTG2, FOXN3, KATNAL1, LRRC4, SHC4, ARHGAP22, NKAPL, IGFBP7, CYYR1, TEF, SOCS5, NCALD, PDE3A, REEP2, CRISPLD1, KL, FOXF2, C14orf132, HTRA1, AOX1, KCTD15, KHDRBS2, COL4A5, CACNA1H, PID1, ZBTB20, CARTPT, SFRP1, PLIN4, PLAC9, SMO, LMO3, TCEAL4, ZNF415, REEP1, ADCYAP1, MDGA1, TSPAN18, ARHGAP6, SERP2, GPX7, FAT4, MS4A4E, ABI3BP, PYGO1, RBM43, GPR17, EMCN, MEOX1, SLC17A7, ROM1, RGS4, SMTN, AMPH, PCDHA3, KIT, PBXIP1, LDB1, FBLN5, CNTN4, PRNP, ZNF385D, RPRM, MYOCD, SMYD1, MITF, ARHGEF26, VAT1L, RGS9, MYL3, CRY2, EPHA6, HSPB2, FAM171B, MAP4, FREM1, BMPR1B, TAC1, KLF11, ZNF71, HSPB7, PALM, DGKI, TLCD5, PRDM5, NHSL2, CALCOCO1, ANTXR2, PTGER3, NTRK1, TAFA4, FAM229B, SYNPO2, SEMA6D, BAALC, TWSG1, SFRP2, SRL, CCM2L, TCF21, MYOM1, ZNF362, SGCD, TSPAN9, BHMT2, FAM13B, RERGL, EFEMP1, RBP7, NPAS4, NGFR, ASB2, DOCK11, RAB31, RPS6KA2, PAM, CTNNA3, SDC2, TLL1, TGFBR2, PBX1, NLGN4X, VEGFC, LATS2, RNF122, PRKAA2, SLC16A2, NID1, IGSF10, KLHL41, GASK1A, ARMCX2, TENT5B, POU6F1, SHANK1, VIPR2, VIT, CLDN5, SORBS2, KLHDC1, ACSS3, SRPX, PLA2G5, HDGFL3, PLEKHO2, PHLDB1, TCF23, CYP46A1, HSPA12A, WNT9A, TMOD2, HTR2B, ITGA9, IL11RA, KCNIP3, ABCA9, LRFN5, FERMT2, ADAMTSL3, NIPSNAP3B, ZNF454, KIAA1755, SYNPO, PDGFRL, PIANP, RERG, FBLN7, ADHFE1, ADARB1, EFS, PRKACB, COL8A2, FAM162B, ATL1, VWC2, NPTXR, ISL1, FHL3, TCEAL2, C1QTNF1, PDE8B, KLHL38, FAM124A, MAMDC2, AVPR1A, SCN1B, FRY, CSRP1, GDF6, QKI, KCNQ5, PHLDA3, MAGEE2, GNAL, COL16A1, TSPYL2, ADD1, PCDHB15, KANK3, MYADM, PHC1, SOD3, AR, NTRK3, KIAA1614, NEXN, PPP1R3C, CPXM2, ERG, PDZRN3, ZNF516, GPM6B, PDE2A, TOX, ELN, BOC, FSTL1, SPRY1, ADCY9, SERINC1, P2RY14, HACD4, VGLL3, RARRES2, CD34, LHX6, MYOC, RECK, EBF4, PRIMA1, CCDC50, SLC12A4, ZBTB4, MGARP, CAVIN3, FMN2, C1S, LPP, ANK2, PRKG1, UBE2E2, PAK3, NPR1, SPART, ISLR, PLP1, SHISAL1, TMEM59L, DUSP26, NAV3, ARHGAP1, ARL10, TGFB1I1, ENTPD1, TAMALIN, RGMB, COL4A6, LY6H, NFASC, PRKCB, ROR2, TNFSF12, TCF7L1, LTBP3, BACE1, NPTX1, PDE5A, CD109, PCDHGA12, SH3RF3, TCF4, FXYD6, ZNF354C, MCC, SVIL, YPEL5, CNRIP1, GEM, CSPG4, ITGA5, HTR7, CCDC184, FGD1, TRPC1, TCEAL3, CLEC1A, TSPAN7, CCDC102A, NTN1, CAVIN1, CLMP, SAMD4A, BMPER, LMOD1, METTL24, KCNB1, ECSCR, FZD1, KIRREL1, TRIM6, ST6GALNAC6, PCDH10, SPEG, RAB3IL1, MARVELD1, TSPAN4, PAPLN, LDLRAD2, SYT15
